Paper: PMC8568169
Source: Rummagene, which extracts columns of genes from supplementary tables. Genes are given as human symbols even where the study used another organism, and not in the table's order.

Column: pone.0259539.s001.xlsx-Sheet1-Unnamed_1
Caption: targets of the up- and downregulated selective miRNAs were 1240 and 1022 genes, respectively (**S1 Table**)  Target genes of the up- and downregulated selective miRNAs.(XLSX)  Click here for additional data file
Genes (2021): TUBD1 GAD2 FANK1 CPNE2 CNPY1 GAS1 MSI2 TMEM200C AQP9 TMEM17 DNAJC13 FAM47E-STBD1 HOXC5 HABP4 SH2D4A REL TNFSF11 OTX1 GSG1L MED22 RAB3B PAPOLG TSFM NBPF9 ZNF445 BTN3A3 SSTR5 PLD2 IFNW1 IL3 CEP20 CCDC146 CHTF8 DPP9 FCN2 ACSM5 ARHGAP30 ETNK2 SFSWAP LYSMD4 WASF3 SPEN LIN52 AKAP1 SULT1B1 VKORC1L1 CBLL2 PPTC7 MYH15 B3GNT7 HELLS ANKFY1 NAA11 SMIM13 RNF11 SLC38A2 CXXC5 IGF2BP3 RGMA CAVIN1 RAB8B SPNS3 PCBP3 MOXD1 RASSF1 VDAC1 CSF2RB RPS6KC1 STMN3 GSX2 TMEM156 CSTF2T TMEM202 MAD2L1 PTX3 HEPACAM FRMD4A MORN4 AMMECR1 STRC MAPK15 FNIP1 HSBP1 HMGA2 PBX3 TENT4B STX5 MBNL2 ESRP2 HAUS1 MGRN1 MMGT1 DYRK4 IDH3B NRROS ZIC5 RAP2B HAS3 PML NUP107 ENOX2 ZBTB45 AQP2 FKTN TAOK1 MAML3 PAX9 ARL10 CCDC85A ACSBG2 FRZB TNFAIP8 RUNX3 CCDC38 GRP VIPR1 LCLAT1 SLC15A5 SERPINH1 TCF7L2 NXPH1 PTGDR2 KRT7 WNT7B TMEM62 ZNF578 KRTAP17-1 CLIP4 ERICH1 SORCS2 ZFTRAF1 NKX2-2 HPCAL1 NEMP1 COMMD7 RGS18 TNFSF12-TNFSF13 DEPDC1B SGIP1 CES3 EN1 AZI2 PRR16 ILF2 CACNG7 GSTZ1 PPP1CB TULP1 NUP43 NFIL3 CNN3 TLL2 MAN1A2 IQCJ EAPP TRNT1 VEGFA ZDHHC7 EVA1A BABAM2 DCAF15 BEX5 PAQR5 TICRR OAZ1 EPHX4 COPS2 LIN54 ZBTB48 CLVS1 KLF11 EIF1B KANK2 PIRT GDF6 ZFC3H1 WARS1 MCTP1 C12orf75 NAA30 ADAT1 SOCS2 RPS21 PCNA SIRT1 AGFG1 TTC19 BICD2 INHBB GFPT2 MEX3B HOOK1 PALD1 CHCHD10 UNC119B ATP6AP2 RTL3 MOB4 CNGA2 LIMK1 ZNF384 RNF130 CREBL2 RPRD1B MAGI1 RALA CYS1 PFKFB3 BCAR3 WLS NT5C1B-RDH14 HSD3B7 DSTN ARL8B METAP1D HP1BP3 MARVELD2 PCDH19 ADO THTPA RBM39 TMEM207 MOG ARL2BP CASD1 CSF3 PM20D1 CIDEA PRKD1 B4GALT5 CHRM1 MAFF CAMK4 CCNO STK36 BEX2 CDH8 ZFP2 SDC4 DDI2 NPC1 C1orf198 PRR9 NALF2 GTF2IRD2 TEX2 SLC6A13 MEF2B ZNF398 RGS14 M1AP CCN6 CC2D2B HCLS1 TAC4 PRXL2B ZBTB21 CLDN10 SEZ6L2 HEG1 BRMS1 PTCHD1 AQP1 MCFD2 GLTP AMACR SERPINA11 GAL3ST3 PNPO SRXN1 MTMR7 ZNF226 CAMKV UHRF2 CLIC4 RNF122 LMBR1 MISP REV3L NCOA7 NOX5 KCNH8 SH3TC2 SMKR1 TRARG1 ZZEF1 HOXA9 ZNF787 TLE4 SPECC1L CAPN13 ABCD1 STK38L DLX3 GPR156 AFF4 RNPEPL1 LRP1B FZD2 SOS2 HIP1 CUX2 DPF2 RGS17 ZNRF3 AMMECR1L OSM LARP4 CRACD NRL GMFB UBE2M BIRC6 ZNF561 PRR5L CRHBP RCC2 ING2 BBLN SFRP1 ARAF TXNL4B ASH2L AMPH SUN1 DMBX1 BTF3L4 CNR1 LAMB2 SCYL3 ADGRL3 DEMA1 CATSPER2 UAP1L1 INPP5A ANP32A STK17B TNNC1 ACVR1 TBC1D20 AKIRIN1 EIF4EBP2 FOXM1 LIFR BAD AMIGO1 PLN TMX2 CPLX3 LANCL3 ADAM7 CYP1A1 MATN3 POLR3H KLLN DUSP22 FSCN3 TEX9 PDK3 NCR3 GAB4 TMEM132B SLC26A7 TNFSF13 CHN2 CYSLTR2 HSPA1L ZCCHC3 BGN ATRN CEBPA CCL14 CCDC80 FAM222A POTEM HRK KDELR2 CLUH SOX12 ATF3 SIRPA LRCH1 GSTCD RUSF1 GZMK TREM2 C2orf42 TSPAN12 SLC25A42 APOC2 AGBL2 TRAM1L1 CASKIN1 CD200 PITPNB TJP2 SFXN2 PLEKHB1 USP43 TLX1 MIEF1 EIF4G2 UBE3B ELF5 CADM3 CUEDC2 FBLN1 NQO1 SUCNR1 LYPLA1 BOD1L2 TBP PIP5K1C DNM1 ANKRD13B HAND1 KIAA0319L CKB CACYBP CALML3 OXER1 TMSB10 KCNC4 DRAXIN DUSP10 DIPK1A ANAPC5 PRDM1 PFN2 EVC2 ADCY10 RBP5 AGO1 PLA2G5 SACK1F GDF7 SERP1 CNOT1 JAGN1 DHRS11 CACNA2D1 KLF2 SLC25A12 TMEM38A PTPRK DUSP19 SLITRK4 SDCCAG8 CKLF UNC5A DLX4 ZSCAN18 GAS7 ZNF341 HOXB8 AP1S2 TVP23B ACE MIOS GDA CCDC32 ARV1 TCERG1 KCNK5 VSNL1 GPRC5A RNF212B RHOT1 MAST4 RFC3 PLA2G2C ZSCAN29 PDGFB CPA4 NRBP2 FGF13 SNW1 CCDC184 NHERF2 WASL C3AR1 OR5B2 BRPF1 SLF2 SEMA6D POLR3D MEGF8 CROT KIAA0753 KLK6 SF1 ZNF418 CALHM2 COL9A2 GNPTAB GNG2 ZFY SF3B4 APBA3 TMEM97 MTURN S1PR3 AGMAT GPD2 RP1 CALHM4 DUSP26 STMP1 SEC63 NDUFA12 NCAPD3 MARCHF5 ACTL8 DNAJC4 DNAJC5G KLC2 KYAT1 RRP9 PAX6 NUDT10 TSEN15 CHUK TM9SF4 MEX3D ATP2C2 EPC2 HNRNPC BECN1 VPS18 DAZAP2 NDFIP1 PTTG1 RASA2 KREMEN1 SCAF8 ESRRG DYNLT3 DLC1 STYX RGS5 LIF PRKCA ZNF532 CDK8 ELOVL7 CRYAA PLEKHA2 DMRT2 FUT2 TRIM25 NLGN4X PRMT6 GOLM2 CBFA2T3 NCALD DOHH PTTG1IP CAMTA2 SERPINB1 KRT72 TMEM179B KLHL27 FNDC9 SLC25A15 CABP7 KCNC1 ATPAF1 RGL1 H2AB1 OSBPL9 INO80 CDKN1B ISLR PEG10 ALDH1B1 MOSPD3 SOWAHC MMS19 BIN1 GTF2IRD2B PNPLA3 ANKRD13C TNFRSF17 GOLPH3 SRSF7 DNASE2 PRDM13 POC1B-GALNT4 GABARAP POFUT4 EHD3 URGCP-MRPS24 TNPO1 RWDD2A FOXK1 ENO1 CCDC102A EBF1 OCSTAMP DOLK KLHDC1 GLIPR1 HHLA2 VSX2 RBBP8NL MAVS CNOT8 KHDRBS3 KCNA7 OSMR AMTN GPANK1 MAP2K3 CHP1 FAM43A GABARAPL1 LRIG2 STIP1 NT5C1B DOCK11 RBM22 C14orf119 BCL2L13 TPM1 FABP2 TRMT61B KRTAP3-2 CCDC39 PLPPR1 KRT6C COL14A1 BASP1 SIX6 CASP9 KLK10 MYOZ2 PPP1R13L C8orf82 PPME1 C1QA NKIRAS2 ZNF667 TMEM174 PDE4B RHOC SVBP DMP1 KCTD13 MAPK4 C1QTNF8 KMT5B PCF11 CCL3 NYX AMPD3 CASKIN2 BCL7A NPL DSG3 DHRS4L2 PCSK7 TFG MARCHF2 BCL10 UFM1 RNF121 RGMB RBX1 C1QC H3-3A ATF5 FLI1 HPS6 IFNA8 ERI1 RASA4 BEX1 ELOVL4 CCDC6 ZNF30 SLC34A1 POTEG GPR162 PBX1 PDP2 SLC25A45 ENTHD1 PDE6H CD207 IQCK NTPCR TRERF1 APTX GPD1 PNRC1 KCNMB1 DERL2 STARD8 SFTPA2 TRUB1 NHSL3 XCL1 SNX29 TSC2 SYT7 ING4 PCYT1B SLC31A1 DDN ANKRD63 TMEM86A LRP10 DNAI1 MDM2 ATG10 RNF150 MEMO1 CERK LMBRD2 A4GNT SZRD1 POTEH CA1 C11orf87 SCTR IL22RA1 ARL11 C2orf72 CCDC83 APLP1 ZNF80 SIK1 THSD7B FCER1G MAP4K3 LAMP3 ASPM SLAMF6 FOXR2 SLC25A51 SNCB CABP5 BBS1 HBD PHLPP1 PRDM12 ANKRD65 NRK SNRPB ZNF740 RTL6 CES4A TBCCD1 PPP1R9B AAR2 CD99L2 DDX20 GLRA2 FLRT1 H2AC6 KCNJ3 RPAIN PRKG2 ZNF543 FRMPD2 CRNN GCNT4 ABCB9 ASPDH PHF5A SSTR1 RIMS2 GAPT TFRC TRIP4 SPRR2D SH3BP5L ALG6 SNRNP40 INHBA NTF3 FBXW7 RECQL5 GABRD PATZ1 MAF1 LIMD2 ZNF583 CASP7 TRPM7 CBR4 DUSP2 NDN MRNIP PRKAA1 KCNAB3 CYP26A1 RFX2 FSHB ALX4 KASH5 ANLN SLC39A1 HOXA5 C9orf152 ZFAND2B IFNA6 MRPS6 OSTF1 BIRC3 TXNDC12 SLC16A2 GDF11 CALCOCO1 CBLN1 GALC FAM32A MOSPD1 LDHB UTP14C MYOT OLFML2B CTPS1 CD5 CNOT7 TP53I11 SINHCAF STMN2 GUCA1A FKBP8 TNK1 CHST6 PRELID3B HNRNPDL LPAR5 TYW1B APEX2 PPP1R14D NIPAL3 SELENOK LCE2B KRABD2 LCOR ZNF275 ZBED3 IL2RA RNF111 CANX KIAA1958 AMN1 FYTTD1 VPS37C DPY30 ZNF544 SENP7 CAPN6 TSC22D4 LIN28B TCHP NCS1 OSCAR SPATA13 POMGNT1 IPO5 DAZL ODAPH ZPLD1 ATP1A2 MAF ENTPD5 STMN1 KCNJ16 TMEM239 FCSK MOB3B NFIA WWC2 ANKRD49 NHLRC3 HIPK2 RAB9B TENM1 ADGB AOC1 MITF UQCC1 DPYSL4 HNRNPK STX6 TRIB3 SLC39A13 C21orf91 ANGPTL6 UBALD2 SART3 ATP2A2 AIMP1 GPATCH2L ATL2 S100A7A SERPINB11 MAP10 RD3 SOST ZCWPW2 SCOC CS CACNA1F DLL1 UMAD1 PARM1 RENBP NEK5 WDR45 LETMD1 SV2B FBXL3 ALDH3B1 SLC6A1 NEDD1 UNC13A SRPK2 AGPAT3 TGM5 ASPNAT SMIM5 EFNA5 JPH3 NAT16 TRAF4 AXL SNX30 PCMTD2 PYGB PPP1R27 CDYL TM9SF2 AMZ1 PDXDC1 PRPS1 NBR1 KRTAP4-12 GOLGA7B TMEM45B NR6A1 FKBP6 ENTPD1 SRSF5 CCBE1 MTARC1 DMWD SORBS1 ATP5MC2 FXYD6 CBX8 MLEC DIMT1 FOXD2 MTCL3 MORC3 CD151 C2CD2L PECR AGAP3 HECA ANKRD34A CYBC1 SPRED3 RPGR ARMS2 UBL3 SLA NFATC3 INSYN2B PYURF FAM163A PDS5B ITCH GNG12 TMED7-TICAM2 ZNF496 ZNF18 SMUG1 C1QTNF7 SLC38A12 SERPINC1 MGAT5B MTHFSD DISP2 SLC5A3 GCSAM SCP2 LYVE1 ETNPPL MEN1 ARK2N HSPE1-MOB4 MEX3A CA9 LYPD6 ANO4 IFNA4 DGLUCY UTP6 MROH8 DIP2A B3GNT3 NUDT13 GAB2 PSMD11 HTR2C CDS1 LYZL6 ANGPT4 KRAS SYPL2 FOXC1 CORT TMCC1 INO80E RALY NRARP INO80D KIAA1191 PTGER4 FCGR3A CAMKK2 TMEM108 RHEX BAZ1A KCNH6 CBX2 OR51E1 SLC4A8 SHC1 FDCSP PPIL2 FAM168B MARCHF4 PIANP NPFFR1 SEMA6B ELOVL2 NBPF11 CBFB DTD1 RIC1 UGCG SCRT2 PXDN TBXT GPR157 LCE1A MFRP PTPRT LCP1 ATP5PO VSIG10L MEP1B CARM1 AGK TECTB UBE2E3 JAKMIP3 LHX6 ZNF260 HNF4A MMAB SLC37A4 RIPPLY3 PTPRG ENDOD1 SLC1A7 SNX16 KRT13 CD84 BCORL1 ACLY CCDC28A CDC42EP2 BEX4 LINGO1 SCYL1 BCAS3 HYCC2 FILIP1 MDGA2 C11orf58 BACH1 SFRP5 SDCBP2 GTF2F2 EFNA3 LZTS2 FAM47E TM4SF1 TMPRSS2 NME1-NME2 CHCHD5 FAM53C NOG CCNT2 P4HB DCDC2 RTCB GPAA1 APOBEC2 HES1 GREB1 BOLA3 FBXO30 LPP PMFBP1 PTPN5 XRCC4 SHOX PDE11A PNMA8B CREB3L2 TGM4 ART4 GLMP TSC1 RAC2 SLC19A1 CCDC9B SH3BP5 ETFRF1 PABPC4 GHRL KCNC3 ING5 SCGN MXRA7 MYLK4 PAX7 DNAJC9 CRYBA1 FYRD1 DOLPP1 CD53 PITPNM2 ARFRP1 BTG2 SERTAD3 TIA1 CRTC3 GALNT6 PANK2 ZNF692 FCRLB ARPC4 GPC6 SLC25A44 HOXD9 PROSER2 FXYD7 GASK1B TMEM109 PRDX3 EVI5 KLHL15 IGSF22 SERPINF2 HMMR HTR4 TMED8 EIF5 RAB6B CNBP SCHIP1 CD1D GABARAPL2 SIAH1 COQ4 POU2F1 CTAGE1 ZMYND11 GNS TMEM242 FAM50A GPCPD1 TSPAN7 TCEA2 DHRS4 RWDD4 C16orf54 VPS13C SAMD12 DIO3 PDE6C NUP35 DEFB110 RUFY4 GABRA4 SUDS3 RPTN TOR1AIP2 SARS2 RNF220 LRRC8D ACTC1 LILRA4 SIGLEC1 RPS6KB1 STX4 ZEB1 KCNIP2 KIDINS220 SAMSN1 TMEM267 PARD6B PSMF1 ELAVL4 MID1IP1 COL1A2 EIF3J PIK3R3 PGC NUDT16L1 TBC1D10C CXCL14 PCDHB10 PKDCC RAB26 CRKL NUP37 MPZL2 MMD LRRC55 LPGAT1 FAM184A TOM1L2 DKK1 KCMF1 AADACL2 TRIM8 TCF4 SOX2 EPB41L2 MS4A3 CSNK2A2 CCNC ZAR1 SCRT1 KLRF1 BHLHA15 FAP LPAR1 PET100 LHFPL5 PRRC2C MYORG STEAP2 IRX5 LCE1C PCBD2 TAF13 TMEM170B KCNJ13 PITX2 CD1E PRR15L RNF125 SNAP91 CDKL2 AP5M1 RCHY1 SGMS1 HORMAD1 SLC7A7 YOD1 PPP1R16B UBE2QL1 CCNE2 FOXP2 COPZ1 UTS2B DSTYK TMEM254 ERGIC2 LCE2A RNF207 TESK1 WDR26 ZNF629 COA8 FOSB LAGE3 NUDT18 FRRS1 CXXC1 IKBKB DNAI2 KRTAP9-2 LMF2 SP110 AKIRIN2 ALKBH4 GPR12 LETM1 PHF21B KCNN3 RPP14 STX16 PLA2G2D DIPK2B CD83 ADAMTS5 CNTN4 CDKN1C ST8SIA5 KBTBD12 GRAPL COG5 LRRIQ3 CHODL P2RY13 CDK14 SRGAP2 URB2 RPS15A SPAG7 ARID4B TMEM140 MCF2 GDPD5 MYCN PRRC1 VAMP1 LCE2C MAP2K5 AMER2 CBX4 TPH2 DGKH RIOK3 TOR2A RSKR HYAL1 MAGED4 SPATS1 TCF23 ZNF750 ADIPOR1 ZBTB12 SSU72 TNFSF8 RNF141 FGF2 EVX2 LRFN1 EHD4 ANKRD24 SUPT16H GPBP1L1 ARID2 MRAS MGAT2 MIPOL1 BTN2A1 SYNGR1 DCTN3 PRTFDC1 UBE2N CD164 PHLDB1 ZNF146 CMIP PPCDC SESN1 HAPLN4 DOK6 PRPH2 COL15A1 SEC23IP FKBP1A RP9 ZNF133 MRTO4 SLC37A3 ERN1 CUL1 TTYH3 CRISP3 FASLG OLFM1 CGGBP1 TRIM35 CALM1 S100A16 RRM1 USP6 PLEKHA1 SRRM3 SNAPIN LCE1E MFNG SPTLC1 SLC5A12 SRP72 TSPAN13 EEF2K PPARGC1A XKR4 CLDN11 PLAC9 BAMBI BEST3 ELP5 CD2BP2 GADD45A IER5 EMP2 CDR2 YWHAQ PRELP SERPINB7 NOSTRIN GYS1 SMPDL3B PRKN CPNE4 C2orf76 GNPDA2 LRP6 SYCE2 BYSL HEPN1 MESP1 FAM8A1 ZNF622 POLR3G KSR1 MXD4 PRSS53 ERFE MRTFB LDAH CACTIN GSK3B BCL6 DBNDD2 TIMP2 HNRNPA1 ARAP3 RDX TRIM62 SPSB2 DDR1 TMBIM6 SYTL5 SP100 SCN3A BACH2 BLOC1S2 WDR1 ASCL1 FOXH1 TOMM6 CCNI2 KCNV1 STARD7 ABCG4 GNA12 PTGES3L GPR82 GMNN ZFX LTAP1 DRGX TMEM123 EDEM1 SACK1C STAT1 ZNF106 KCNQ5 LIX1L DHRS13 AMOTL1 SV2C COXFA4 DCLK2 RNPS1 KLF7 RILP DAOA USP47 SFRP2 EPHA10 PUM1 RAB11FIP4 MAU2 ZRANB2 ZNF772 PSENEN NOS1AP NUDT2 ATG12 SOX30 GNA14 EPHB6 LRIT3 CDV3 OLFML1 MZT1 ST8SIA3 CTRC AQP11 ZFP36 SSNA1 GUCA2B CACNG2 PCOLCE2 RAMP2 SNX12 CFAP61 CLCN6 TMEM167B SERBP1 MMP17 TRIM17 PLA2G2A GPN1 SLC15A4 RILPL2 COX4I1 CAPZB KDM7A GPR153 LRRC17 PCDH1 PDK2 PHOX2A PACRGL DLL3 KDM4D HAPLN1 SPOPL GALR2 PAM ANKRD52 TCEAL1 ALPI ATOH7 TNFRSF12A MST1R AP5S1 C1orf226 ARHGEF38 NR2C1 NLN RMDN3 SYT9 ITGA8 TMEM260 DUSP14 MTDH RAPGEF1 LEF1 ZBTB39 FBXO38 RNF38 ORMDL3 RTL9 KCNJ6 C19orf53 OPCML ZSWIM1 SLC19A3 ST8SIA1 IL13RA1 F2RL1 DPM1 CNTN2 PCDH11Y RTL8A RBBP5 CLSTN2 UBE3A IGF2BP1 GNAL TOB1 TSPAN11 POU3F2 CXCL11 TANGO6 RXFP2 ARHGAP18 HOXD8 CISD2 PRAF2 DYM EPHA8 GTF2E1 NME9 TRIM23 NAPB CST9 YES1 SHISA2 RORA SMNDC1 TRAM2 GRPEL2 RWDD2B CDIN1 CCL5 RIC3 GPR173 PLEKHJ1 SYNCRIP ELOVL5 MYL11 E2F7 PRX TMEM79 REEP4 LONRF1 FOXB1 CACNG8 XIRP2 TRAF6 PDZD4 ST6GALNAC3 RELT CFAP54 REPIN1 ZFP62 DYNAP SLC48A1 UBE2W TOB2 PCP4L1 ARPC5 OR2C3 LURAP1 AKAP4 RAB11FIP3 LTBP4 CHST7 GJB7 SLC26A1 PPP1R16A ALX3 INTS3 CFAP221 OXLD1 HMGA1 GEM HTR3D POLR3C GPRIN1 HOATZ NAA50 CCM2L SFRP4 CAMP PRICKLE2 CERS6 ABHD15 RHBDF2 LDHD DOC2A NR2C2 TRIM3 TBC1D16 SORBS2 SEC14L6 C1QL2 GAS2L3 SENP6 ABHD10 PJA2 CHAC1 HES4 TMT1A YY1 KLF10 NMI SP4 PGP TCF19 CNTROB RAB6A SGMS2 KLHL5 SYTL4 DHCR7 PNMA1 APOC4 CXCL16 UBE2L6 CYB561D1 CILK1 PDZD8 RAB15 RASL10B ASAP3 PPP6C UCHL3 KRTAP2-1 COL1A1 LAIR1 RASEF PAQR6 MIB1 NRXN1 IFNA7 KRTAP9-4 SLC14A1 PTMS NDC1 PRRG1 TMEM143 TTLL7 SH3GL1 ABCC10 YBX3 TMEM161B PLEKHG7 DPH6 ZCCHC24 DUSP28 C19orf81 TVP23A CAMK2A UBE2D4 TXLNG BARHL1 RFLNA MEF2A ST3GAL3 CDC42 PRKAB2 UBXN4 CAAP1 MAN1B1 RAB4A NSRP1 CREBRF DLX6 CAMTA1 RICTOR BAG5 CCNI TFAP4 ERAS EIF2S3 PRUNE1 GEMIN7 SEPTIN7 GPR39 CRACDL TMEM63C CPEB4 LHX8 RIGI VAMP2 ZDHHC21 ZBTB26 HEMGN RNF146 TSPAN18 COQ9 KCNK13 KCNA3 TRPV6 ZC3H7B KCNE3 SPN TIMM17B GNA11 IQCJ-SCHIP1 ABCA4 UBOX5 CYP2C9 NSMCE3 OR10W1 B3GNT6 ZNF710 DHRS3 TEX19 PNMA6A MBNL1 MAOA STOX2 COX6B2 ERGIC1 RAVER2 SOX4 POLR2G COL25A1 SPINDOC CMTM3 MEDAG SMAP2 MARCKS ADM SKA1 SLC30A8 TMEM41A CHCHD1 KLRG1 SNTN RBBP6 FAM222B TRA2A LCP2 RSPH10B KLHL3 MDH2 MIER1 ZNF660 RAB25 TMEM213 TVP23C CFAP43 LIN28A ASTN2 PRKAR2B STAG2 ADAM10 NUS1 NCSTN UBE2Z POLR1G ARL4C TSPYL1 UBFD1 THAP8 RAB12 POLR2J2 IFNA16 RAB27A CCT2 ROCK1 PAPLN PER2 CHIC2 HSPH1 TRABD2B ZNF594 HERC3 ETS2 NFAM1 CCL8 EPHA7 NEUROG2 NRM BCL2L11 THAP3 CDK2 LRRC4B ACER1 NDUFAF2 TRIAP1 HMG20A MIGA2 ZNF397 MCRIP1 BMP4 TSLIG1 DSG2 VAPB AAMP FGF7 KRT15 PI4KB SLC44A3 KPNA6 RSPO2 RASSF3 VANGL1 WNT8A EDNRB CRTAM KCNAB2 SPATA31H1 DERL1 LRIG3 FRAT1 NUDC GTF2A1 GJB6 PRKAB1 ZIC2 MTHFD2L PHC1 OMP TAP2 MTG1 KRT74 SHISA9 TMEM184B MAP7D2 SDS NHLH1 APEX1 DGCR2 UGT2B7 KLHL31 STC1 PPARD HES7 RSPO1 NXPE3 FCGR3B SLITRK2 GORASP1 SPRR2E SELENOP OGFOD1 AP2S1 LRRC32 SLC35E1 HOXA10 SNAI2 ZNF286A IL6ST MLLT6 HOXB6 VAMP5 TM4SF4 SLC39A9 EIF2S2 EPX PROX1 SLC35A5 VHL PLA1A CIP2A VTCN1 CDK17 TAT MEX3C TNFRSF1A RBMX YWHAE C16orf90 SRI PNLDC1 TMX1 RAB11A TES UBXN10 CORO7 C1orf105 YWHAG CPLX2 TOX2 CADM2 PKHD1L1 CCNYL1 DHTKD1 CCNJ UNC79 GREM1 SNN SLC2A12 FAM204A YIPF5 APH1A CSNK1D LYN HOXB7 DCUN1D5 FAM171A1 CLCN3 MANBAL FAM131A GLYATL2 FNDC4 RIMBP2 GIMAP5 C14orf180 TUSC1 SEPTIN3 OPRK1 TMEM245 KCNJ12 SUV39H1 ELMO1 CDK5R1 CCL2 PLAGL2 RGS1 RCOR3 PACSIN3 TNFRSF1B SORCS3 MICU2 UBAP1 ZNF280C C19orf25 BPIFB4 SEPHS1 ADAMDEC1 MPZ TEDDM1 SSC4D PDS5A MS4A13 TRAK2 PCSK4 IER5L EIF5AL1 TFAP2A HAUS4 CCL11 BPHL NFIB PRDM5 PEX3 OTOGL KRTAP9-7 RAB21 RELN MCMDC2 CPNE7 ZNF783
